Paper: PMC8058088
Source: Rummagene, which extracts columns of genes from supplementary tables. Genes are given as human symbols even where the study used another organism, and not in the table's order.

Column: 41467_2021_22490_MOESM3_ESM.xlsx-BMP1_TLL1_TLL2-Unnamed_2
Caption: pC-proteinases include astacin metalloprotease members BMP**1**  Supplementary Data 1
Genes (30): CD276, ZNF469, LGALS1, COL6A2, MEIS3, COL6A1, COL5A1, MXRA8, MRC2, PODNL1, PLPP4, SPON2, ADAMTS7, COL1A1, TMEM158, SLC39A13, MMP14, CMTM3, MFAP2, C1QTNF6, PCOLCE, HTRA1, PTK7, CERCAM, COL1A2, P3H1, COL5A3, ARSI, EFEMP2, RCN3

Column: 41467_2021_22490_MOESM3_ESM.xlsx-BMP1_TLL1_TLL2-Unnamed_6
Caption: pC-proteinases include astacin metalloprotease members BMP**1**  Supplementary Data 1
Genes (29): ERG, NEGR1, KDR, REV3L, JAM2, S1PR1, ABCA9, CALCRL, GIMAP6, SELP, LRRC2, ASPA, TGFBR3, RHOJ, GIMAP8, CYYR1, LRFN5, TEK, FAM13C, SASH1, MRTFB, CD93, ABCA8, ADH1B, SETBP1, TACR1, SHE, EMCN, MYCT1

Column: 41467_2021_22490_MOESM3_ESM.xlsx-BMP1_TLL1_TLL2-Unnamed_10
Caption: pC-proteinases include astacin metalloprotease members BMP**1**  Supplementary Data 1
Genes (28): PLA2G10, CAPN5, BEST4, BTNL8, NACAD, CLDN23, GALNT6, NBPF6, B3GNT7, HRK, KCNK7, EFNA2, ENTPD8, FAIM2, AOC1, CEND1, NBPF4, STMN4, SLC28A2, PPFIBP2, GHRH, MS4A8, AGR2, ANG, PRSS33, SSTR1, GRIN1, PLEKHD1

Column: 41467_2021_22490_MOESM3_ESM.xlsx-PCOLCE-Unnamed_2
Caption: pC-proteinases include astacin metalloprotease members BMP**1**  Supplementary Data 1
Genes (30): RCN3, PODNL1, CLEC11A, AEBP1, COL1A2, CERCAM, HTRA1, MFAP2, MRC2, COL6A1, LGALS1, P3H3, COL5A3, CNPY4, FBLN2, C1QTNF6, THY1, CTSK, TWIST1, COL1A1, MEIS3, RAB3IL1, P3H1, WDR86, GLT8D2, CPZ, PDGFRL, EFS, COL6A2, EFEMP2

Column: 41467_2021_22490_MOESM3_ESM.xlsx-PCOLCE-Unnamed_6
Caption: pC-proteinases include astacin metalloprotease members BMP**1**  Supplementary Data 1
Genes (30): DOK2, SGCG, APBB1IP, CCL13, SPN, FABP4, MRC1, LPL, TGFBR2, CEACAM21, MMP8, PIP4K2A, TNMD, TREM1, PLIN2, LAPTM5, GNS, OVCH1, MARCO, TIMP4, VSX2, GLYAT, CD53, EPB42, AGRP, MCEMP1, CCL18, KCNAB2, ALOX5AP, PRRT4
